Paper: PMC7228066 (part 1 of 4)
Source: Rummagene, which extracts columns of genes from supplementary tables. Genes are given as human symbols even where the study used another organism, and not in the table's order.

Column: pone.0226057.s004.xlsx-E2-DMSO_control_Vs_E2_Erβ_Overexpression; pone.0226057.s003.xlsx-E2-DMSO_control_Vs_E2_Erβ_Overexpression
Caption: enrichment analysis using other gene set categories (KEGG and Reactome) are found in supplementary **S2 Table**  Top GSEA categories for DEGs common between LY and E2 treatments.LY values, Hallmarks gene sets.(XLSX)  Click here for additional data file
Genes (2305): FLVCR1, CAPN8, LSG1, EYA3, ACSM1, PDHX, NCKAP5, SLC12A2, SAMD15, KBTBD8, SLC2A12, TMEFF2, LAMB3, CYP2E1, NFRKB, ZNF823, MYPN, EXO1, ITSN1, TUBA1A, TXNDC15, ACADVL, USP33, PDLIM7, PCYOX1, MSI2, NPTX2, MXD4, TTN, TRIM4, IQSEC2, COL2A1, MKRN3, STXBP5, YIPF1, MAPRE3, ANO1, GSTT2B, EFNB2, ABCB11, SDCBP2, RINL, FLT4, MEIS1, NTNG1, ELOVL4, POLR1F, UGT2B15, CHURC1, CLIP1, PHF12, PRSS23, CRISP2, PCNX1, POLR1D, PIAS1, SEC24B, ELOVL7, MICU2, BLVRB, CLGN, ADM2, CST4, EBPL, KLHL20, RDH10, SCD5, RASL10A, GDPD5, SUGCT, JAK2, RAB37, TLL2, KDM5B, SLAIN2, AARS1, FOXK2, COG5, MARK2, LRRC8B, H2AC6, NBPF9, SBNO2, PTN, SNRPD3, MAP3K14, SH3BGRL3, NXPE3, PRUNE2, TBC1D22A, SYNE3, ANKRD13B, RIOK3, SLC25A36, SGTB, SMYD2, CAMK1G, GRIK2, RASSF3, ERGIC3, SMARCC1, RPS6KA6, HSPA12B, VPS13A, PODXL2, FBXL3, CLCN2, CTNNBL1, KCNMA1, GALNT7, LTBP2, C1QTNF6, NFIC, AADAT, BMPR1A, FKBP5, ZNF589, MREG, PFKFB3, NCKAP5L, SLC35A2, SLC22A15, CRB3, SCAMP2, IRF7, MAP3K8, CDH1, NVL, ZBTB10, TP53INP2, NEDD9, CTU2, HSPA4L, DPM1, EIF2AK4, SORD, ARHGAP1, MAGI1, SLC25A10, TCF4, SLC9A7, FTO, CELSR2, RAB23, PNKD, CENPVL3, CYB561D2, MICAL1, RASEF, TAPBP, BACE1, CAPN2, SLC5A3, GPR137C, ISG15, WASHC3, MERTK, DENND5B, TMPO, FDX1, SIX4, POFUT4, GTSE1, ST7, TDRKH, NCOR1, SMC2, TUBA4A, ECI1, SBK1, FAM174B, ZNF610, SLC38A10, AMIGO1, ADRA2C, VEZF1, BUB3, MYH10, PSEN2, UBE2E3, TGM2, OTUD7B, ETNK2, SEMA6D, MFHAS1, SYBU, ZNF510, RFX7, TMSB15A, B4GALNT2, FOXP1, CALCOCO2, H2AC18, NEXMIF, MKLN1, TNFAIP1, MFSD2A, NR2F2, FBRSL1, PEG10, UGT2B28, EOLA1, TSPAN33, PELP1, MEX3C, ARHGEF2, NSMCE4A, HTRA2, DVL2, TLCD1, SYNJ2, ZCCHC10, B4GALT1, PPM1H, AKNA, BCOR, CD63, ATP11A, SH3PXD2B, MMP13, UAP1L1, STARD3NL, MIA2, SESN3, RDH11, C10orf143, USP10, RNF145, SERINC2, IL32, LASP1, JUND, ERBB3, MPZL2, B3GAT3, KIF5C, MMP15, ASCC3, SLC45A3, SAGE1, MYORG, DISP2, FAM120C, ACTA2, HPN, VPS26B, MLXIP, SLC35F6, STEAP2, FOXB2, SOX12, INPP4B, RARA, ATPAF1, MOGAT2, MCM2, LIMS3, LGR4, TCAF2, LRRN1, BARX2, LMNB1, AHDC1, SEMA4A, NDUFB9, DHCR24, RAB4A, IL1RAPL1, PPM1A, KCNJ11, NAB2, APP, FBXW2, SLC19A2, EIF1, RAB3A, AKTIP, PBX3, ECE1, ORC1, PRKCD, ACSL3, MBOAT2, GDAP1, PRDX5, KY, FBXL5, TBC1D10A, SLC7A11, DENND1A, TNFRSF12A, SUB1, PARP4, PELI2, LYNX1, IARS2, MCM6, PLEKHG6, EMP2, CACNA1I, SLC24A3, KRT18, HLA-E, TMTC4, SLC5A11, CEP128, LIMD1, PLCL1, SAMD8, LSM11, PTGER4, NCOA7, TMC8, RBM11, TGIF2, OSBPL6, DNAH5, DGAT2, PRKX, HLA-B, C9orf40, GPAT3, FAM162A, CXXC5, PSME2, MRPL11, RNF223, USP35, SGPL1, GSTT2, NBPF12, SP140L, ANTXR1, CSRP1, C17orf58, COL6A1, ZBTB44, ECI2, ADNP, VWA2, RAB11B, OVOL1, SCARB1, BCL2L11, TSLP, PCDHB6, ABHD17C, LDB1, RNF122, GNMT, BORCS5, PTPN13, AKR7A2, ARHGEF26, ACSS1, THRB, MAGED4, ANKS1B, AASDHPPT, SLPI, ZNF354C, TMEM45B, ALDH1A2, RAPGEFL1, ZNF677, EFNA5, ATF4, SPATA18, COTL1, KCNC4, PDLIM3, CFL2, CCDC17, LIN54, IDH3G, SPATS2, FCMR, RPS6KC1, ATP13A3, DOCK7, NREP, AAK1, WDHD1, PIP, ZMYM2, ANXA9, GAB2, TDP1, GLB1L, WDR76, TSC22D1, CENPF, CAPN12, RNF24, PRSS8, TUBB4A, CLU, SHKBP1, PGM2, ACO2, RBP3, TUFT1, RGPD3, BCHE, WSB1, ZNG1B, CUX2, KCTD17, GSTA2, PDSS1, RGPD4, SSX2IP, TJP1, CD34, FAM221A, MYL12A, ADAMTS7, CHKA, FRK, RAB19, CREB3L4, DHTKD1, BCAP29, H3C10, TLR6, MMP24, AGO4, DIP2B, THSD4, CEBPB, HDAC2, CHST14, PLEKHA5, SOX11, PHTF2, NUDT3, AHNAK, NR5A2, TMTC2, TAMALIN, PCYT1A, CA12, ELF3, ANKRD28, IFT25, INPP5A, GBP2, PDZD11, PRPS1, ACOX3, ZBTB40, DRAM1, PLAAT3, PCDH1, MCFD2, BAMBI, SGCB, BRD2, ARRB1, RASGRF1, RPGRIP1L, SLC38A1, CLEC4M, EVC, MBD3, PHF6, PPP6R2, LNX2, SLC25A17, ERICH1, HMGXB3, AGFG2, SAMD12, GCNT3, SLC25A25, SYTL3, MKI67, PSME1, PTPRQ, CPT1A, NDRG1, TGFA, GUCD1, TBC1D30, LAD1, RPL26, NKD2, GCG, C9orf152, ARHGDIA, LOC102724250, TRAF4, KRT10, GRB10, GDPGP1, GABRG3, NRXN3, RAPGEF5, RFC3, PYM1, LDHD, RBCK1, ERO1A, E2F6, TRNP1, RNF2, CAMTA1, SP6, ABCC1, ZWINT, RAB5C, GNB4, PIK3AP1, IL2RB, EBAG9, ANKRD29, BSDC1, BATF, FRMD3, ZNF165, PHLDA1, DNM1L, SPDEF, BCAR3, AFG2B, WIZ, TAB3, EPB41L3, NSL1, C1orf21, ANKRD2, BRI3BP, HNRNPC, ZNF618, CRYBG3, OSTF1, DCPH1, PPP6R3, ATP10A, NEK6, GPR27, EZR, GCNT2, OGFRL1, ZSCAN25, EPAS1, TPM2, AR, SHROOM1, IFITM3, YPEL2, ELOVL5, NPY1R, BCL10, TRIB3, SLC30A4, SKP2, ALAS1, MYL6, SAPCD2, RHOV, RTN4, HMGCR, MIER3, STX2, DIAPH1, TG, CRACD, CPNE1, C14orf132, PIK3CD, DAPK3, CRISP1, ZNF304, STXBP6, EPN2, TBC1D13, THRA, CYP39A1, GDF15, ANKRD11, TARP, PGLYRP2, SYTL4, CALM3, CEP170, SMIM14, HOMER1, PSMB10, TRANK1, RUNX1, EEPD1, HOMER2, TRIM49D1, EGF, ZDHHC20, COL4A2, KCNK1, SEC14L2, IRS1, CAMKK2, VWA3A, JUN, CHCHD5, REPS2, OAS1, ARHGEF18, LRRTM4, RAB40B, CDK14, RALYL, SNAP91, FLNA, GBP1, RASL11A, CNIH1, NR3C2, PHPT1, SDC2, RCAN1, GRHL3, NEDD4L, DIPK2A, MAP3K4, NR2F6, PRKACB, IRX5, VTN, ASPH, CCNA2, ACTR1B, PCK2, MAPK6, DEFB132, RFK, ZNF714, NDUFB2, PHGR1, SMOX, POLE4, OCEL1, FANCE, USPL1, PHLDA2, SNX1, MTCL2, IRX3, KCTD3, MEGF8, CLIP4, AMER1, ITGB7, MSI1, NAT2, DOCK4, MACROD1, KCTD5, ID2, PKHD1L1, EPHB3, ESR2, HLA-F, HIGD1A, FAM234B, FEM1C, PLEKHH1, MTMR4, ATP2C2, DLG3, DOK7, DUSP1, DGKH, EEIG1, ITGB5, DUSP8, EHMT2, SECISBP2L, MAFB, MGP, CYP4F11, ZNF764, TP53BP2, ITPKB, SRD5A1, INTS7, CBL, ALDH1A3, GSTCD, TMEM79, SALL2, SPCS3, AHCTF1, MLLT1, DIO1, TUT7, DUSP7, SPAG1, C1QTNF9B, UBE2G1, TNS4, SUN1, NATD1, HMG20B, AFF1, ENTPD8, RNF14, RND3, THAP11, CREBL2, FAM135A, SASH1, TFAP2C, PRKD1, TMEM208, SDC4, TFRC, SLC15A2, NOTCH1, RHOD, ISOC1, TBC1D8, PASK, TUBG1, SORT1, UGT2B17, ZNF416, NPR3, UQCRQ, ERLIN2, CDC42EP3, MGST1, TRIM16, HEY1, PNLIP, NCOR2, SLC35F2, TFCP2L1, WDR1, CERT1, SLC37A4, NMRK1, PARD6G, NEK1, GSTM3, FOS, TNFAIP3, CAT, JDP2, SYT17, CAB39L, MYO1B, RIMS1, OTULIN, NADSYN1, FAAP100, MAP2K6, GCH1, PEBP4, IQCN, PPM1F, ARHGAP26, C6orf132, SPTBN5, ZBED1, VLDLR, FBXO38, SLC41A1, ENOX1, FANCI, POU2F3, POLR2F, EPHA3, UFM1, TXNDC16, CDK8, RYR2, RNF10, SLC1A5, FECH, PTMS, RHOF, TYMS, ZNG1E, SIDT2, MOSPD1, NEURL3, MAGED4B, SPATA13, CLEC11A, FOXC1, ZFP28, MIEN1, ATP6V0D1, TMED9, GCOM1, ADH5, TWF2, PPM1D, OTOF, HR, RNF144B, SCPEP1, MYCL, CORO2A, FBXL20, SLC38A4, GNAL, SLC10A7, ZFAND2A, ADGRV1, ASRGL1, ID3, NUMA1, PLK4, SLC16A10, SLC1A2, PMP22, TFPI, TAF1A, SPOCK2, KLK15, CD59, CHIA, HEG1, CBLN2, EEF2K, SYNE2, GMCL1, CEP70, PALLD, BHLHE40, ARPC4, TBC1D2, IFRD1, BCL3, PDE9A, ADAM19, PHYKPL, EDF1, RELL1, CYRIB, LY6E, VWF, ABCD3, TMEM62, GATAD2A, PPARD, EDEM1, WBP4, FUNDC2, CDKN1C, CTNND2, ALDH9A1, ABTB3, CDC34, IL4R, ZFP36L1, CRIM1, PAQR4, MAP3K20, WWTR1, KIF13A, PTPRM, IDI1, SACS, MLLT3, IER5L, EDN2, DLG1, LAMA3, MYH9, KRT15, ADAM7, TFG, LIPA, SI, C11orf71, RETREG1, CTSH, TVP23B, PLEKHO2, FOSL2, ITPRIPL2, CPAMD8, TRIM24, ZFYVE16, SOAT1, MANEA, KIF13B, TMEM87A, RASSF4, FBXL17, RBBP7, KDM1A, H4C8, NKX3-1, ZNF264, CDC14B, LRG1, DCK, MICALL1, BICDL2, MAPKAPK3, RUNX2, ZNF280B, ERAP1, RAD21, KRT80, TMED3, TPPP, ZMYM3, SYNPO2L, CYB5A, SLC9A1, TLCD5, DARS1, ZFAND3, PANK4, NDRG2, MSRB3, RERE, ST6GAL1, ST3GAL4, MAT1A, AP2S1, CCDC186, IGSF3, CHSY1, CNN2, CYP2S1, CPLX1, LIMS1, PLXNA4, ACAA2, ILDR1, ADARB1, MRPL52, IL16, LMAN2, USP18, SLC7A7, TCF19, EGR1, PGGHG, C18orf54, ARMH4, CASP4, NPAS2, IRF2BPL, LYSET, TTC6, EAF2, FRY, EDAR, BTG1, DOCK11, PHIP, SLX4, SLC25A48, POLD4, DLX1, RCL1, CARMIL1, CAMK1, ABCC5, PACSIN2, IL17RD, DDX55, TSLIG1, GANC, CTBP2, BAG3, GOLPH3L, CBLL1, REXO5, MCM5, DAPK2, EGLN3, SREBF1, LPGAT1, CADM2, GLUD1, QKI, MYADM, HMGB1, ABHD8, ATP7A, MAP4K4, AGPAT3, CARD10, ZBED11, PLIN1, MINDY3, KLHL29, PRKAR2B, RALGPS2, MXI1, SHROOM3, RPLP1, UNC119, ANKS6, ABCC4, UAP1, FAAH, MBLAC2, NDFIP2, SWT1, RAD54B, CAPN13, SLFN5, LIMS4, TET3, MAFK, CTAGE4, PCDHB5, TMCC1, TXNRD1, SMARCD1, FNIP2, C22orf23, KCND3, MEAF6, CYP4F8, TMC3, SLC26A2, MMD, LGALS4, MYDGF, TLCD3A, GMNC, SP3, TARS1, THSD7A, SMARCA2, KIRREL1, KLHDC7B, RGL2, MCOLN2, ZDHHC7, GGT6, ST3GAL1, CHD7, PHAF1, TTC7A, PTPRS, HLF, KIF21A, IGFBP3, NUP133, DEGS1, TMOD2, MYB, ROCK2, ARF4, NCAPD2, IL17RB, HK1, NBL1, ZNF667, TTC21B, ATP1A1, PSD3, PKIB, PHETA1, ZIC2, ATG2B, SPSB1, CEP290, MPHOSPH9, RANBP2, WTIP, SLCO4A1, SEMA3C, IPMK, CTSD, ERCC6L, SEC61B, C13orf46, AKAP13, HDHD5, SH3TC1, ANGEL2, ASF1B, SEMA3F, CDR2L, NAP1L4, CWF19L2, EPHA8, CNOT6L, BRI3, PPFIA4, SPTBN2, EHD4, CSAD, SMIM15, ADGRG1, NKX3-2, PAK1IP1, CAMSAP2, CST3, LAMP2, PITPNM2, TBC1D9, PIEZO1, LLGL2, ZNF805, CYP4B1, PDE10A, BDH1, WNT4, ABR, SPEG, HUNK, SLC25A45, ETV6, CCDC110, TENM1, WWC2, DDAH2, RHOBTB2, CACNA1H, COL26A1, ADAMTS12, STXBP2, LHFPL2, TUBB6, MYO1D, GRIN3A, TCAF1, VASN, MARCKS, AMACR, RIOX2, FOXN3, MCM7, FUT3, CD24, CYB5R2, SLC6A6, P4HA2, MTMR11, ELOVL2, MSX2, PPP2R2A, MCCC2, TMBIM6, TGFBR3, TAX1BP3, EPHB6, BTBD2, TMEM121B, PYGO1, WFS1, ORC5, KCNN2, CST2, FNBP1L, CIB1, MRPS33, GREB1, SLC12A7, C15orf61, ZBTB25, TRIM56, ARHGEF4, PRSS22, CENPN, GMPPA, STK39, CACNB3, MAP2K4, TM9SF3, CCN1, NQO1, SRI, PMEPA1, FLNB, RASGRP1, TFDP1, DBN1, PRR7, ATP8A1, DYRK3, RGS3, SLC12A4, MMP24OS, RHBDF2, FOXN2, MMP16, NBEAL2, ZNF551, PLXDC1, TPD52, MAF, PAXIP1, NIP7, MSH6, SF3B5, CHCHD2, GPR158, LDHA, IRF6, ABCC8, KLF5, PNRC1, APPBP2, AMFR, PTBP2, GHR, PRKN, HSD17B11, RASGRP3, PFKP, TRRAP, ZBTB1, EPHX2, DACH2, RAB24, ZNF385A, PLD2, FANCA, GSTA1, CCL2, SLC10A3, COBLL1, ZNF503, FKBP4, SLC52A2, FAM217B, MEF2C, TM4SF1, KLF4, LPXN, LONRF2, TMEM158, EGLN2, XAB2, PTPRE, HAGHL, CCNG2, NBPF1, KRT32, SP100, LGMN, ATXN7L3B, PHF23, SUFU, DPCD, DNAI1, SLC7A2, NCCRP1, KDM4B, VSTM2L, PPL, SOX13, GLRX, ATP2A3, FAXDC2, OSGIN1, PPIF, NBN, AK4, BBX, MALT1, ZSWIM6, KCTD21, OPLAH, ATP7B, TNFRSF19, TJP3, CBFA2T2, TBL1XR1, TRERF1, ARL4C, NAALAD2, RNF20, ZNF275, GALNS, CSNK1A1, SHISA2, OAT, H3-3B, TNFRSF10B, SEC11C, KLHL24, MAGEA11, CCDC174, HLA-C, CCND1, DRC4, DNASE2B, RNF138, FLRT2, CASP10, BEST1, CXADR, ACVR2A, OSBPL8, SPRYD3, RPS3A, IGSF21, GLDC, TNS1, MYCBP2, SH3BGRL2, DHRS7, NAV3, SGK3, NRARP, H3Y1, PLXNA2, GLP1R, NIT1, RGPD8, FKBP9, ZNF703, KCTD11, APBA1, PLPP6, MTUS1, DDC, MRPL54, APOL2, KANSL1L, NBPF26, CNOT8, GNAI1, C1QL1, GALNTL6, TBC1D4, MYD88, TNK2, SERPINB8, SFI1, SLC52A3, MAP2, SGPP1, RNF44, CEP68, POU2AF1, YARS1, NUP93, PXK, PIP5KL1, FHL2, CHAC1, CNGB3, CEP192, PGPEP1, QRICH2, GPRC5B, NIPSNAP1, MB, GPER1, ADGRF4, ZNF569, SLC7A5, COL16A1, SELENOP, TP53I3, SMARCD2, RGPD5, MED11, FGD4, MTERF2, AMOTL1, IGF2R, PTS, ELK4, ZBTB37, ADPRM, TUBA3D, EPS8L2, ME1, PCDH17, CDK1, KHK, HES2, DSEL, TNFSF15, ESPN, EFCAB12, TMED2, SPIRE2, CHPF, TLE3, GTPBP1, RASAL2, EPHA7, ADRB1, NASP, LBR, DPY19L1, FBXL4, MED12L, PEG3, ZSCAN12, TPD52L2, FBXO34, PPP2R5D, DRC10, TMEM168, ASB13, BEND3, OCRL, CLSTN3, IFI35, NBPF14, FOLH1, MEN1, ACTN4, KBTBD11, SYTL2, ELP3, SELENOM, USP6NL, ATP2A1, ARHGDIB, LRIG1, RER1, AQP4, E2F7, MYO7A, TLE1, CXCR4, RTL10, TCF3, SHTN1, SLC30A1, ELF1, PPFIA2, COMMD7, TOP2B, VPS26C, SSH3, PER1, MED18, SESN1, DPP4, HTRA3, SWI5, PFKFB2, LRRC73, NES, SH3BP4, UGT8, CAMKK1, LGI3, PNPLA7, SCAMP1, BRD3, H2AC19, ARHGAP4, NFE2L1, RNASEL, ARFGAP3, SCGB3A1, STON2, EML1, PRTG, FADS2, MPP3, ATP8A2, SEMA6A, ZNF470, CISH, ABTB2, KDM2B, FZD9, PCP2, UNKL, AOPEP, TPBG, BRCA2, MAN1A1, ZNF71, EPOP, ADAT3, GLA, PPM1J, PRRG4, FIGNL1, XPNPEP3, STEAP4, SLC43A1, TPM3, PGC, MYZAP, SECTM1, MINPP1, IL6ST, IQSEC1, CKAP2, KRT81, NR4A1, GIT1, SERPINA1, DSTN, METAP1, GRSF1, MYOF, ARRB2, H4C9, XXYLT1, RNF181, PRAC2, SOX4, TMA16, LOC102724197, TNS2, NBPF20, PARP8, MORC4, EMG1, PHKA1, CRISP3, GSE1, SYNJ1, CD9, LPP, HAS3, ATF3, ARG2, AKAP1, EAF1, ZC3H14, C6orf52, CRIP2, GPX8, DDIT3, SH3GLB2, MCEE, ELAPOR2, GLMP, CDC42BPB, LUZP2, NAP1L1, HOXC9, ASTL, BCL6, PPM1M, SPECC1L, CETN2, ANKDD1A, F13A1, MYL12B, SLCO5A1, NBPF11, FMN1, TMX4, RAB29, FZD4, SSBP3, MID1, TMCC3, TSPAN5, RNF170, RIC8A, PLCH2, MYOZ1, GCLM, KRT19, ZNF362, LNPEP, SCNN1G, C8orf33, CLDN8, G3BP2, RHOB, SCNN1A, GOLM1, MT2A, PGR, FYRD1, SCARB2, SKIL, CST1, BTG2, TMEM120A, SLC9D1, CEMIP2, ADAMTS1, TDRP, ISG20, MID1IP1, TUBA3E, CKB, GALNT10, ARHGAP28, TRPM8, DLG4, GTPBP2, ST3GAL5, MEX3D, SMCHD1, DUSP16, SORBS1, ATP8B3, ZNF654, TRAPPC11, MRAS, KNG1, LRRC32, PDE3B, PFN1, SIAH2, BZW1, DNAJC1, CDK13, NHSL1, DDX47, RWDD2A, SCARF2, TGIF1, RAB3D, CPNE3, TOR4A, PLCD3, LRWD1, RAB31, EPB41L4B, FAM153A, HDAC11, ACTG2, S1PR3, H2BC5, ORAI2, GFPT2, ATP6V1D, CARD14, SLC23A2, FBXO28, SHROOM2, TIAM1, TTR, CBLB, IL1RAP, HTRA1, EPS15L1, MAP9, FHIP2A, ZFP69B, RRAS, GUCY1A1, FRYL, CREB1, GLYATL1, MMAA, SLC50A1, F2RL1, ARL5B, CFAP184, ZNF142, CTR9, PPP1R13B, MAP2K3, PER3, MUCL1, ABLIM3, HMOX1, VDR, CLDN4, ABHD17B, CDKN1A, PSMA3, RAMAC, TPCN1, DDB2, CYP1A1, CLIC4, IVL, RHOBTB3, TRPS1, CTNNA2, ITGB6, ZCCHC2, FGF13, ADO, ANKRD22, LRP8, FAM135B, NUCKS1, XBP1, IP6K3, TTK, TFF1, FLOT2, AK3, CLDN7, CDH15, H2AX, LCA5L, ACTN1, ROPN1L, DNAJB6, TMCC2, CSNK1G3, EMB, CDC42, HSPB1, RNF157, NEBL, UQCC2, USP42, CROT, PAG1, GOLGA8N, NFKBIB, P3H2, FGFR3, SUMO2, IVNS1ABP, BNIP3, SIM2, LAMB2, TNNT1, RBM24, MIDEAS, BANK1, H3C6, IL1RN, ATP1B3, SRP54, FNBP1, ARL6IP5, SLC3A2, FAM13A, POT1, CFAP36, CDC26, LRRC20, PPP1R14C, ITPR3, TBC1D1, CCDC141, NCAPD3, TMEM50B, GREB1L, ATP8B2, AQP3, OAZ3, TPRN, SCD, GZMM, CLMB, NSMAF, RPS19BP1, RIN2, GXYLT2, HMGCS1, H1-0, CACNA1S, TBX15, VASH2, KNTC1, SPRED1, ABHD11, EDEM3, SRPRA, USP49, ZYX, HDAC5, ADGRL2, COQ8A, PPP1CB, MAB21L3, NEK9, DEGS2, BCAR1, CTDSP1, IL1R1, ADAM10, GAS6, HM13, SLC22A5, TBL1X, TMPRSS11E, FANCM, AIDA, AIFM1, NOS2, HSD11B2, LONRF1, BBS10, AMHR2, NINL, GRAMD1C, CYP2U1, USP43, IRX2, PPP1R14B, ATP6V1F, TMPRSS13, ZNF74, FAM8A1, LSR, ESCO2, POU2AF3, EPB41L1, TRIM49D2, RPS6KL1, PACS1, PIM1, NFIA, SIGIRR, CD22, ITPK1, PSAP, KCNK3, ATP6V0E2, TPM4, RTKN2, AXL, PDLIM2, IL17RC, CDK4, NBPF10, ELP5, RRM2, PDLIM4, PPFIBP2, GASK1B, PELI1, IL17RA, HES6, ZNF652, SLC47A1, FBXW11, PIGT, CFAP45, SLC2A13, HSD17B7, RBSN, SLC29A4, SSR3, METRNL, ZFP36, GLB1L2, JAM3, HMGN2, BTN2A2, ATP13A2, MYO6, FBN1, CD82, LPAR3, SLC29A1, ANK3, PLCB4, ZMYND19, SLC37A1, SELENOT, SLC25A42, AAGAB, ADD3, BFSP1, CYB561D1, FADS3, SLC37A3, TSPAN15, SH3GL3, SDSL, SLC67A1, LBHD1, MSMB, EDA, C4orf46, PUS3, YWHAQ, CASKIN1, RMC1, DNAJC12, PDE4B, KLK13, RRAGD, L3MBTL3, CCDC88B, TNFAIP8, SLC39A10, KIF20A, RSPH3, ALS2CL, ITGAL, NEO1, AREL1, ZNF395, GUCY1A2, MICAL2, NHERF1, CYTH3, RHOC, RABEP2, NAV1, ARID5B, MTOR, CCDC160, BORCS7, ACBD5, SNAPC2, LOX, GCNT1, HOXC13, MEX3A, NUDT9, SLC2A8, BIN3, RARB, ARC, STK17B, ABCD1, PTPRH, PKP1, FAM111B, RPS18, IGF1R, LAMA1, SLAIN1, TOM1, FERMT2, SPOCK1, MVD, BICD2, SPRY1, FZD5, MYL6B, SH3RF1, MAGI3, RAI2, MYC, PLA2G6, ZBTB39, ZNF18, FNDC10, H4C14, ITGA6, FADS1, CLMN, NPC1, DPM2, TSHZ1, ANO7, PRODH, DSC2, DCLK2, HEBP2, DDIT4, H1-2, HSCB, PLA2G4D, RFT1, MINDY1, MAOA, JAG1, SLC38A12, USP31, CCDC126, EHD1, SCUBE1, INTS12, FITM2, SPPL2A, CCDC12, CDYL2, SCN1B, PCM1, ASCC2, NECTIN2, ID1, RYK, MTR, ALOXE3, RPS9, MAP1B, ACTB, APMAP, SYS1, CABLES2, F2R, PTCH1, ALDOC, CHRNA2, PMEL, CNKSR2, FAM13C, COL18A1, CCDC85B, MATN2, DLG5, HDDC2, RRBP1, SLC25A30, RGMB, ACP3, AFF3, RUSC2, PKP2, CHST12, NHERF2, BAHCC1, ACKR2, CGNL1, SOCS1, RFX5, DDX60L, ARRDC3, ROBO1, NFIX, IQGAP2, TMPRSS3, ANXA11, C6orf141, TOX3, SLC25A16, PDGFRL, DIP2A, STC2, FHOD1, OXCT1, BMI1, SAMD9, SLC2A3, E2F1, DNPEP, ITGA8, HES1, VWA5B2, CD55, ZNF827, ATAD2, DCLRE1B, ARHGAP35, MAML3, PRSS27, UTRN, IKBKB, TRIO, ANXA4, MYO1E, ENTPD3, RET, MOSMO, RANBP3L, TCF7L2, BNIP2, ARID2, PPFIBP1, CNDP2, FOXM1, RGL1, PPP1R3D, TENT4A, UGDH, CEBPG, CCDC9B, BIRC3, STEAP1, OPTN, TOB1, EPHA6, FAM110B, CDC42EP1, H2BC21, RRP12, SLC17A5, SIK3, P2RY2, CPE, THRSP, NEK10, CDK5R1, F5, HSPG2, GZF1, ANG, DEPDC1, ATP2B1, SLC6A9, PHF8, DFFB, MTHFR, RBPMS, ZNF385B, ZMYND15, TUBB, ALDH3A2, ZNF614, ADCY1, HSPB8, CALM2, CDKN1B, HSPA4, YOD1, NUDC, PRKAA2, CPEB3, SMURF2, RHOU, ALDH5A1, NUDT18, NIBAN1, PRR13, OCLN, TBC1D16, CACYBP, JMY, ABHD10, TRDN, G6PD, C22orf39, TRIM36, AFAP1L2, PSD4, C5AR2, LACTB2, NOS3, MCUR1, FSCN1, SNX14, EGFR, GTF2E2, GNPDA1, CARNS1, SLC47A2, GBP3, CASP7, HS3ST1, ARFGEF3, UCK1, TRAF3IP2, HOXB13, CNKSR3, COL12A1, EPHB4, PRDX1, HGD, GATA2, WDR36, PLPP1, SEC62, TENT4B, PTGFR, SLC45A4, CSRNP2, CDK2AP1, MUS81, PRIM2, KLF15, BEND4, ZBED3, EEF1E1, STX3, POU2AF2, PPARGC1B, TBKBP1, BBS4, FASN, RAI1, CES3, TTC7B, GADD45G, TDRD1, B4GAT1, PSAT1, CCDC57, BROX, RNF166, EML6, FDPS, FUT9, RGPD2, RALGDS, RPL26L1, YEATS2, PSENEN, ZMIZ1, YIF1A, ATOSA, CHD9, TMT1A, FZD8, CTBP1, IMMP2L, ASGR1, EPPK1, BBIP1, GPC4, ZBTB7B, PRRT1B, ST6GALNAC4, CTNND1, C1orf116, RIC8B, HBS1L, NECTIN3, FAM117B, SNX30, OGFOD1, BEX4, ARHGEF37, FGD6, RNF208, TPD52L1, GSN, SOCS2, SIX1, IKBKG, FHIP2B, AJM1, ASS1, CHD6, MMS22L, COPE, RAB3GAP1, EMP1, MIPEP, MYO18A, ARHGAP6, SLC39A14, PEX11A, GABRB3, GSTK1, H2AZ1, ODC1, CCDC83, TMEM109, FOXN1, LONP1, DPYSL3, AP1B1, ZFTA, MMUT, SMOC2, NOX5, FRMD8, ZCCHC8, MAGED1, CAMK2D, KITLG, SNX2, USP13, SLC16A7, C2CD2L, HEBP1, SH3BP5, NFKBIZ, EIF2S2, RNF144A, RREB1, ASAH1, MTMR9, PMAIP1, SMTNL2, LOXL1, PRMT6, PCNX4, RXRA, FOXD4, TRIM3, MESP1, EHF, AKAP12, FAU, KLF10, LDLRAD3, MOB1B, PRKCI, ECH1, OSBPL1A, TRIM28, SERTAD1, PHLDB2, PTPN21, ZCCHC24, CDC42BPA, HNRNPH2, KSR1, LAG3, MEX3B, CARS1, LPIN1, PFDN5, ANKRD44, SLC26A1, ALAD, MAPK4, SSR4, SLC35B4, SP8, ROM1, OTX1, IMPDH2, ODR4, SAP30, CBX2, AIFM2, AGT, IRF1, PRKCA, OTULINL, CUEDC1, ACAA1, PLA2G12A, DUSP2, TBX4, PJA2
